Paper: PMC9657029
Gene lists read by software from the paper's tables and supplementary files (Rummagene). Names were converted to human gene symbols, whatever the organism studied; row order is not kept.

Column: cancers-14-05471.nxml--Target
Caption: antibody–drug conjugates (ADC) being approved for refractory patients or being tested in clinical trials (**Table 1**)  List of monoclonal antibodies and antibody-drug conjugates which have been approved by the FDA or are in clinical trials for the treatment of MM patients. ADC: antibody–drug conjugate; mAb: monoclonal antibody; ADCC: antibody-dependent cytotoxicity; CDC: complement-dependent cytotoxicity; PCD: programmed cell death; NDMM: newly diagnosed multiple myeloma; RRMM: relapsed/refractory multiple myelomaCD38SLAMF7BCMABAFFCD74IL-6ICAM1CD138PD-L1PD-1
Genes (9): CD274 CD38 CD74 ICAM1 IL6 SDC1 SLAMF7 TNFRSF17 TNFSF13B
